Paper: PMC5075284
Source: Rummagene, which extracts columns of genes from supplementary tables. Genes are given as human symbols even where the study used another organism, and not in the table's order.

Column: mmc5.xlsx-Data-Gene_name
Caption: these stringent criteria (Figure 6B). These proteins differed widely in molecular weight and abundance (**Table S5**)  Table S5. Proteins that Change Their Structure in the Presence of 1 mM L-Arginine, Related to Figure 6
Genes (20): ACIN1, ACTR2, B2M, BAZ1B, CAP1, DDX17, DDX54, MTPN, PSIP1, PTPN6, PYM1, RPL4, RPL6, RPS10, RPS11, RPS25, RPS3A, SSB, TSN, XRCC6
